Paper: PMC12823428 (part 1 of 3)
Source: Rummagene, which extracts columns of genes from supplementary tables. Genes are given as human symbols even where the study used another organism, and not in the table's order.

Column: 43587_2025_Article_1018.nxml-Table_1-Protein
Genes (9): ADAM8, CCL25, DPP10, DSC2, GGH, LAYN, NT5C1A, PILRA, PON3

Column: 43587_2025_1018_MOESM3_ESM.xlsx-ST3-Unnamed_26
Genes (10): ABI3, ACE, APH1B, BIN1, CLU, CR1, EED, MS4A4A, TOMM40, TREM2

Column: 43587_2025_1018_MOESM3_ESM.xlsx-ST9-Supplementary_Table_9_Protein_selection_and_prediction_models_results_training_set
Genes (19): AREG, BCAN, BTLA, C7, CEND1, CLEC3B, FGL1, GFAP, HAVCR1, LRG1, LTA4H, LYSMD3, MEPE, MSLN, NAMPT, NEFL, SELENOP, TSHB, TYRP1

Column: 43587_2025_1018_MOESM3_ESM.xlsx-ST12-Supplementary_Table_12_Main_mendelian_randomisation_results_of_plasma_proteins_on_delirium
Genes (1965): A1BG, AAMDC, AARSD1, ABHD14B, ABO, ACAA1, ACADM, ACADSB, ACAN, ACE, ACE2, ACHE, ACOT13, ACOX1, ACP1, ACP5, ACP6, ACRBP, ACRV1, ACTA2, ACVRL1, ACY3, ACYP1, ADA, ADA2, ADAM12, ADAM15, ADAM22, ADAM23, ADAM8, ADAM9, ADAMTS13, ADAMTS15, ADAMTS16, ADAMTS4, ADAMTS8, ADAMTSL2, ADAMTSL4, ADAMTSL5, ADD1, ADGRB3, ADGRD1, ADGRE1, ADGRE2, ADGRE5, ADGRF5, ADGRG1, ADGRV1, ADH1B, ADH4, ADIPOQ, ADM, AFAP1, AFM, AFP, AGER, AGR2, AGR3, AGRN, AGRP, AGT, AGXT, AHCY, AHNAK, AHNAK2, AHSG, AHSP, AIDA, AIF1, AIF1L, AKAP12, AKR7L, AKT3, ALCAM, ALDH1A1, ALDH3A1, ALDH5A1, ALPI, ALPP, AMBN, AMBP, AMIGO2, AMN, AMOT, AMOTL2, AMPD3, AMY2A, AMY2B, ANG, ANGPT1, ANGPT2, ANGPTL1, ANGPTL2, ANGPTL3, ANGPTL4, ANGPTL7, ANKMY2, ANPEP, ANXA11, ANXA2, ANXA3, ANXA4, ANXA5, AOC1, AOC3, AP1G2, APBB1IP, APCS, APEX1, APOA1, APOA2, APOA4, APOBR, APOC1, APOD, APOE, APOF, APOH, APOL1, APOM, APP, APPL2, APRT, ARB2A, AREG, ARFIP1, ARG1, ARG2, ARHGAP25, ARHGAP45, ARHGAP5, ARHGEF10, ARHGEF5, ARL2BP, ARSA, ARSB, ART3, ART5, ASAH1, ASAH2, ASGR1, ASGR2, ASPN, ASPSCR1, ASRGL1, ATOX1, ATP5IF1, ATP6V1G2, ATRAID, ATRN, ATXN10, ATXN2L, ATXN3, AXIN1, AXL, AZU1, B2M, B3GNT7, B4GALT1, B4GAT1, BACC1, BAG3, BAIAP2, BANK1, BCAM, BCAN, BCAT1, BCHE, BCL2, BCL2L11, BCL2L15, BDNF, BGLAP, BGN, BIN2, BLMH, BLVRB, BMP10, BMP4, BMP6, BMPER, BOC, BOLA1, BPIFA2, BPIFB1, BPIFB2, BRK1, BRSK2, BSG, BST1, BST2, BTC, BTD, BTN1A1, BTN2A1, BTN3A2, C19orf12, C1QA, C1QL2, C1QTNF1, C1QTNF5, C1QTNF6, C1QTNF9, C1R, C1RL, C1S, C1orf116, C1orf56, C2, C2CD2L, C2orf69, C3, C4BPB, C5, C6orf58, C7, C8B, C9, C9orf40, CA1, CA11, CA12, CA13, CA14, CA2, CA3, CA4, CA5A, CA6, CA9, CACNB3, CACYBP, CALB1, CALB2, CALCA, CALCB, CALCOCO1, CAMKK1, CANT1, CAPG, CAPS, CARHSP1, CASP1, CASP10, CASP3, CASP7, CASP8, CASP9, CAT, CBLIF, CBLN4, CBS, CC2D1A, CCDC134, CCDC50, CCDC80, CCER2, CCL11, CCL13, CCL14, CCL15, CCL16, CCL17, CCL18, CCL19, CCL2, CCL20, CCL21, CCL22, CCL23, CCL24, CCL25, CCL26, CCL27, CCL28, CCL3, CCL4, CCL5, CCL7, CCL8, CCN1, CCN2, CCN3, CCN4, CCN5, CCNE1, CCS, CD101, CD109, CD14, CD160, CD163, CD164, CD164L2, CD177, CD1C, CD2, CD200, CD200R1, CD207, CD209, CD22, CD226, CD244, CD248, CD27, CD274, CD276, CD28, CD2AP, CD300A, CD300C, CD300E, CD300LF, CD300LG, CD302, CD33, CD34, CD36, CD38, CD4, CD40, CD46, CD48, CD5, CD55, CD58, CD59, CD5L, CD6, CD63, CD69, CD7, CD70, CD72, CD74, CD79B, CD80, CD83, CD84, CD86, CD8A, CD99, CD99L2, CDA, CDC27, CDCP1, CDH1, CDH15, CDH17, CDH2, CDH23, CDH3, CDH5, CDH6, CDHR1, CDHR2, CDHR5, CDKN1A, CDNF, CDON, CDSN, CEACAM1, CEACAM16, CEACAM19, CEACAM20, CEACAM21, CEACAM5, CEACAM6, CEACAM8, CEBPB, CELA2A, CELA3A, CELSR2, CEMIP2, CENPF, CEP112, CEP152, CEP170, CEP20, CEP43, CEP85, CERT1, CES1, CES2, CES3, CETN2, CETN3, CFB, CFC1, CFD, CFH, CFHR2, CFHR4, CFHR5, CFI, CFP, CGREF1, CHAC2, CHAD, CHCHD10, CHCHD6, CHGA, CHGB, CHI3L1, CHIT1, CHL1, CHLSN, CHMP1A, CHMP6, CHRDL2, CIAPIN1, CILP, CIT, CKAP4, CLC, CLEC10A, CLEC11A, CLEC12A, CLEC14A, CLEC1A, CLEC1B, CLEC3B, CLEC4A, CLEC4C, CLEC4D, CLEC4G, CLEC4M, CLEC5A, CLEC6A, CLEC7A, CLGN, CLIC5, CLIP2, CLMP, CLPS, CLSPN, CLSTN2, CLSTN3, CLU, CLUL1, CNDP1, CNP, CNPY2, CNPY4, CNTN1, CNTN2, CNTN3, CNTN4, CNTN5, CNTNAP2, CNTNAP4, COCH, COL15A1, COL18A1, COL1A1, COL24A1, COL28A1, COL2A1, COL4A1, COL5A1, COL6A3, COL9A1, COLEC12, COMMD1, COMP, COMT, COQ7, CPA1, CPA2, CPA4, CPB1, CPB2, CPE, CPM, CPOX, CPPED1, CPQ, CPVL, CPXM1, CPXM2, CR1, CR2, CRACR2A, CREG1, CRELD1, CRELD2, CRH, CRHBP, CRIM1, CRIP2, CRIPTO, CRISP2, CRISP3, CRLF1, CRNN, CRTAC1, CRTAM, CRTAP, CRYBB1, CRYBB2, CRYGD, CRYM, CRYZL1, CSDE1, CSF1, CSF1R, CSF2, CSF2RB, CSF3, CSF3R, CSNK1D, CSPG4, CST1, CST3, CST5, CST6, CST7, CSTB, CTBS, CTF1, CTHRC1, CTRB1, CTRC, CTRL, CTSB, CTSC, CTSD, CTSE, CTSF, CTSH, CTSL, CTSO, CTSV, CTSZ, CUZD1, CWC15, CX3CL1, CXADR, CXCL1, CXCL10, CXCL11, CXCL12, CXCL13, CXCL14, CXCL16, CXCL17, CXCL3, CXCL5, CXCL6, CXCL8, CXCL9, CYB5R2, CYTL1, DAG1, DAPK2, DAPP1, DARS1, DBH, DBI, DBNL, DCBLD2, DCC, DCTPP1, DCUN1D1, DCXR, DDAH1, DDC, DDHD2, DDI2, DDR1, DDT, DGCR6, DHRS4L2, DKK1, DKK3, DKK4, DKKL1, DLK1, DLL1, DNAJA4, DNAJB6, DNAJB8, DNAJC21, DNAJC6, DNER, DNM1, DNM3, DNMBP, DNPH1, DOC2B, DPEP1, DPEP2, DPP10, DPP4, DPP6, DPP7, DPT, DPY30, DRAXIN, DRC8, DRG2, DSC2, DSCAM, DSG2, DSG3, DSG4, DTD1, DTX3, DTYMK, DUSP29, DXO, DYNC1H1, DYNLT1, DYNLT3, EBAG9, ECHDC3, ECHS1, ECI2, ECM1, EDAR, EDDM3B, EDIL3, EDN1, EFCAB14, EFEMP1, EFHD1, EFNA1, EFNA4, EGF, EGFL7, EGFLAM, EGFR, EGLN1, EHBP1, EHD3, EIF2AK2, EIF2AK3, EIF4G3, ELN, ELOA, ENAH, ENDOU, ENG, ENO1, ENO2, ENO3, ENPEP, ENPP2, ENPP5, ENPP6, ENPP7, ENTPD2, ENTPD5, ENTPD6, ENTR1, EPCAM, EPHA1, EPHA2, EPHA4, EPHB4, EPHB6, EPHX2, EPO, EPPK1, EPS8L2, ERBB2, ERBB3, ERBB4, EREG, ERI1, ERMAP, ERN1, ERP44, ESAM, ESM1, ESYT2, EVI5, EXTL1, EZR, F10, F11, F11R, F12, F13B, F2, F2R, F3, F7, FABP1, FABP2, FABP3, FABP5, FABP6, FABP9, FADD, FAM13A, FAM171B, FAM20A, FAM3B, FAM3C, FAM3D, FAP, FARSA, FAS, FASLG, FBLN2, FBN2, FBP1, FCAMR, FCAR, FCER1A, FCER2, FCGR2A, FCGR2B, FCGR3B, FCN1, FCN2, FCRL1, FCRL2, FCRL3, FCRL5, FCRL6, FCRLB, FDX1, FES, FETUB, FGA, FGF19, FGF2, FGF23, FGF5, FGFBP1, FGFBP2, FGFBP3, FGFR2, FGFR4, FGL1, FGR, FHIT, FIS1, FKBP1B, FKBP4, FKBP5, FKBP7, FKBPL, FLRT2, FLT1, FLT3LG, FLT4, FN1, FNDC1, FOLH1, FOLR1, FOLR2, FOLR3, FOXJ3, FOXO1, FRZB, FSHB, FST, FSTL1, FSTL3, FTCD, FUCA1, FUOM, FURIN, FUT8, FXN, FXYD5, GABARAP, GABARAPL1, GADD45GIP1, GAL, GALNT10, GALNT2, GALNT3, GALNT5, GALNT7, GART, GAS2, GAS6, GASK1A, GATD3, GBP1, GBP2, GBP4, GC, GCHFR, GCNT1, GDF15, GDF2, GDNF, GET3, GFAP, GFER, GFRA1, GFRA2, GFRA3, GFRAL, GGACT, GGCT, GGH, GGT1, GGT5, GHR, GHRL, GIMAP7, GIMAP8, GIPC2, GIPC3, GKN1, GLB1, GLO1, GLRX, GLRX5, GLT8D2, GM2A, GMFG, GMPR, GMPR2, GNAS, GNLY, GNPDA1, GNPDA2, GOLGA3, GOLM2, GORASP2, GP1BA, GP1BB, GP2, GP5, GP6, GPA33, GPC1, GPC5, GPD1, GPHA2, GPIHBP1, GPNMB, GPR158, GPR15LG, GPR37, GPRC5C, GRHPR, GRIK2, GRK5, GRN, GRP, GSN, GSR, GSTA1, GSTA3, GSTM4, GSTP1, GSTT2B, GUCA2A, GUSB, GYS1, GZMA, GZMB, GZMH, HADH, HAGH, HAVCR1, HAVCR2, HBEGF, HBQ1, HBZ, HCLS1, HDDC2, HDGF, HEBP1, HEG1, HEPACAM2, HEXIM1, HGF, HGFAC, HIP1, HIP1R, HMBS, HMCN2, HMOX1, HMOX2, HNMT, HPCAL1, HPGDS, HPSE, HRC, HRG, HS1BP3, HS3ST3B1, HS6ST1, HSBP1, HSD11B1, HSD17B14, HSDL2, HSPA1A, HSPA2, HSPB1, HSPG2, HYAL1, HYOU1, ICA1, ICAM1, ICAM2, ICAM3, ICAM4, ICAM5, ICOSLG, IDI2, IDO1, IDUA, IFI30, IFIT3, IFNAR1, IFNG, IFNGR1, IFNGR2, IFNL1, IFNLR1, IGDCC4, IGF1R, IGF2R, IGFBP1, IGFBP3, IGFBP6, IGFBP7, IGFBPL1, IGHMBP2, IGSF21, IGSF3, IGSF8, IGSF9, IL10, IL10RA, IL10RB, IL12B, IL12RB1, IL12RB2, IL15, IL15RA, IL16, IL17C, IL17D, IL17F, IL17RA, IL17RB, IL18, IL18BP, IL18R1, IL18RAP, IL19, IL1R1, IL1R2, IL1RAP, IL1RN, IL20RB, IL22, IL22RA1, IL2RA, IL31, IL31RA, IL32, IL33R, IL34, IL36A, IL36G, IL36R, IL4R, IL5RA, IL6, IL6R, IL6ST, IL7, IL7R, IMMT, IMPA1, INHBB, INHBC, INPP1, INPP5D, INSL4, INSL5, INSR, IPCEF1, IQGAP2, IRAK4, ISLR2, ISM1, IST1, ITGA11, ITGA2, ITGA5, ITGA6, ITGAL, ITGAM, ITGAV, ITGB1, ITGB2, ITGB5, ITGB6, ITGB7, ITGBL1, ITIH1, ITIH3, ITIH4, ITIH5, ITM2A, ITPA, ITPR1, JAM2, JAM3, JCHAIN, KAZALD1, KDM3A, KDR, KEL, KHK, KIAA0319, KIF1C, KIF22, KIR2DL2, KIR2DL3, KIR2DS4, KIR3DL1, KIR3DL2, KIRREL2, KIT, KITLG, KLB, KLK1, KLK10, KLK11, KLK12, KLK13, KLK14, KLK15, KLK3, KLK4, KLK6, KLK7, KLK8, KLKB1, KLRB1, KLRD1, KLRF1, KLRK1, KRT18, KRT19, KRT5, KYAT1, KYNU, LACRT, LACTB2, LAG3, LAIR1, LAIR2, LAMA4, LAMB1, LAMP2, LAMP3, LATS1, LAYN, LBP, LCAT, LCN15, LCN2, LCP1, LDLR, LDLRAP1, LECT2, LEFTY2, LEP, LEPR, LGALS1, LGALS3, LGALS3BP, LGALS4, LGALS8, LGALS9, LGMN, LHB, LHPP, LIFR, LILRA2, LILRA3, LILRA5, LILRA6, LILRB1, LILRB2, LILRB4, LILRB5, LIPF, LMNB1, LMOD1, LONP1, LPA, LPCAT2, LPL, LPO, LRCH4, LRG1, LRIG1, LRIG3, LRP1, LRP11, LRPAP1, LRRC25, LRRC37A2, LRRC38, LRRFIP1, LRRN1, LRTM2, LSM8, LSP1, LTA, LTA4H, LTB, LTBP2, LTBP3, LTBR, LUZP2, LXN, LY6D, LY75, LY9, LY96, LYN, LYPD3, LYPD8, LYSMD3, LYVE1, LYZL2, LZTFL1, M6PR, MAD1L1, MAMDC2, MAMDC4, MAN1A2, MAN2B2, MANEAL, MANF, MANSC1, MANSC4, MAP2, MAP2K1, MAP4K5, MAPK13, MAPK9, MAPKAPK2, MAPRE3, MARCO, MASP1, MATN2, MATN3, MAX, MB, MBL2, MCAM, MCEE, MCEMP1, MCFD2, MCTS1, MDGA1, MDH1, MDK, MECR, MEGF10, MEGF11, MEGF9, MELTF, MEP1A, MEP1B, MEPE, MERTK, MET, METAP1D, METAP2, MFAP4, MFAP5, MFGE8, MGLL, MGMT, MIA, MICALL2, MIF, MILR1, MINDY1, MINK1, MITD1, MLN, MME, MMP1, MMP10, MMP12, MMP13, MMP3, MMP7, MMP8, MMP9, MMUT, MOCS2, MOG, MPHOSPH8, MPI, MPO, MRC1, MRI1, MRPL58, MSLN, MSMB, MSR1, MSRA, MST1, MSTN, MTHFD2, MTHFSD, MTIF3, MTSS1, MTUS1, MUC13, MUC16, MUC2, MVK, MXRA8, MYBPC1, MYDGF, MYL4, MYO9B, MYOC, MYOM2, MYOM3, MZB1, MZT1, NAA80, NAAA, NADK, NAGA, NAGK, NAGPA, NAP1L4, NAPRT, NBL1, NCAM1, NCAM2, NCAN, NCF2, NCR1, NCR3LG1, NCS1, NECTIN2, NECTIN4, NELL1, NELL2, NENF, NEO1, NEXN, NFASC, NFATC1, NFATC3, NFKB1, NFKBIE, NFU1, NGRN, NHERF1, NHERF2, NHLRC3, NID1, NID2, NINJ1, NIT1, NIT2, NME3, NMI, NMNAT1, NOMO1, NOS1, NOS2, NOTCH1, NOTCH2, NOTCH3, NPC2, NPDC1, NPHS1, NPL, NPPB, NPTX1, NPTX2, NPTXR, NPY, NRCAM, NRGN, NRP1, NRP2, NSFL1C, NT5C, NT5C1A, NT5C3A, NT5E, NTF3, NTRK2, NTRK3, NUB1, NUBP1, NUCB2, NUDT16, NUDT2, NUDT5, NUMB, NXPH3, OBP2B, OCLN, ODAM, OGA, OGFR, OGN, OLFM4, OLR1, OMD, OMG, OMP, OPLAH, OPTC, ORM1, OSCAR, OSM, OSMR, OSTN, OXT, P4HB, PACS2, PADI2, PADI4, PAEP, PAFAH1B3, PAG1, PALM, PALM2AKAP2, PALM3, PAM, PAMR1, PAPPA, PARD3, PARK7, PARP1, PAXX, PBLD, PCBD1, PCDH1, PCDH12, PCDH17, PCDH7, PCDH9, PCDHB15, PCSK7, PCSK9, PDCD1, PDCD1LG2, PDCD5, PDCD6, PDE5A, PDGFC, PDGFRA, PDGFRB, PDIA4, PDIA5, PDZD2, PDZK1, PEAR1, PEBP1, PECAM1, PECR, PENK, PEPD, PER3, PF4, PFKFB2, PGD, PGF, PGLYRP1, PGLYRP2, PGLYRP4, PGR, PHACTR2, PHYKPL, PI16, PI3, PIBF1, PIGR, PIK3AP1, PIK3IP1, PILRA, PILRB, PINLYP, PKD1, PKD2, PKLR, PKN3, PLA2G10, PLA2G15, PLA2G1B, PLA2G2A, PLA2G4A, PLA2G7, PLAT, PLAU, PLAUR, PLB1, PLCB2, PLEKHO1, PLG, PLIN3, PLPBP, PLSCR3, PLTP, PLXDC1, PLXDC2, PLXNA4, PLXNB2, PM20D1, PMM2, PNLIP, PNLIPRP1, PNLIPRP2, PNMA1, PODXL, PODXL2, POF1B, POMC, PON1, PON2, PON3, POSTN, PPCDC, PPIE, PPL, PPME1, PPP1R14A, PPP1R14D, PPP1R9B, PPP2R5A, PPP3R1, PRAP1, PRCP, PRDX1, PRDX2, PRDX5, PRDX6, PRELP, PRG2, PRG3, PRKAB1, PRKAR2A, PRKD2, PRKG1, PRL, PRND, PROC, PROCR, PROK1, PROS1, PRR4, PRRT3, PRSS2, PRSS22, PRSS27, PRSS53, PRSS8, PRTFDC1, PRTG, PRTN3, PRUNE2, PSAP, PSAPL1, PSCA, PSG1, PSMD9, PSME1, PSME2, PSMG3, PSMG4, PSPN, PSRC1, PSTPIP2, PTGDS, PTGES2, PTGR1, PTH1R, PTK7, PTN, PTP4A3, PTPRB, PTPRC, PTPRF, PTPRH, PTPRK, PTPRM, PTPRN2, PTPRS, PTPRZ1, PTS, PTX3, PVALB, PVR, PXDNL, PXN, PYDC1, PYY, PZP, QDPR, QPCT, QSOX1, RAB11FIP3, RAB2B, RAB44, RAB6A, RABEP1, RABEPK, RABGAP1L, RALB, RALY, RARRES1, RARRES2, RASSF2, RBKS, RBM17, RBP1, RBP2, RBP5, RBP7, RBPMS, RBPMS2, RECK, REEP4, REG1A, REG1B, REG3A, REG3G, REG4, RELB, RELT, REN, RET, RETN, RGMA, RGMB, RHOC, RIDA, RIGI, RILPL2, RLN2, RNASE1, RNASE10, RNASE3, RNASE4, RNASE6, RNASEH2A, RNASET2, RNF149, RNF43, RNF5, ROBO1, ROBO2, ROBO4, ROR1, RPA2, RPE, RRM2, RRM2B, RSPO1, RSPO3, RTBDN, RTN4IP1, RTN4R, RWDD1, S100A11, S100A12, S100A13, S100A14, S100A16, S100A3, S100A4, S100P, SAA4, SAMD9L, SAT2, SAXO6, SBSN, SCAMP3, SCARA5, SCARB2, SCARF1, SCARF2, SCG3, SCGB1A1, SCGB3A1, SCGB3A2, SCGN, SCLY, SCN4B, SCPEP1, SCRG1, SCRN1, SDC1, SDC4, SDCCAG8, SDK2, SEC31A, SEL1L, SELE, SELENOP, SELL, SELP, SELPLG, SEMA3F, SEMA3G, SEMA4D, SEMA6C, SEMA7A, SEPTIN3, SEPTIN8, SEPTIN9, SERPINA1, SERPINA11, SERPINA12, SERPINA3, SERPINA4, SERPINA5, SERPINA6, SERPINA9, SERPINB1, SERPINB5, SERPINB6, SERPINB8, SERPINB9, SERPINC1, SERPIND1, SERPINE1, SERPINE2, SERPINF1, SERPINF2, SERPING1, SERPINH1, SERPINI1, SERPINI2, SESTD1, SETMAR, SEZ6, SEZ6L, SEZ6L2, SF3B4, SFRP1, SFRP4, SFTPA1, SFTPA2, SFTPD, SGSH, SH2B3, SH3BP1, SH3GLB2, SHBG, SHH, SHISA5, SHMT1, SHPK, SIAE, SIGLEC1, SIGLEC10, SIGLEC15, SIGLEC5, SIGLEC6, SIGLEC7, SIGLEC8, SIGLEC9, SIL1, SIRPA, SIRPB1, SIRT2, SIT1, SKAP1, SLA2, SLAMF1, SLAMF6, SLAMF7, SLAMF8, SLC16A1, SLC27A4, SLC39A14, SLC39A5, SLC4A1, SLC51B, SLIT2, SLITRK1, SLITRK6, SLMAP, SLURP1, SMAD3, SMAD5, SMOC1, SMOC2, SMPD1, SMPD3, SMPDL3A, SNAP25, SNAP29, SNCA, SNCG, SNED1, SNX15, SNX18, SNX2, SNX9, SOD2, SOD3, SORBS1, SORCS2, SORD, SORT1, SOST, SPAG1, SPARC, SPARCL1, SPESP1, SPINK1, SPINK2, SPINK4, SPINK5, SPINK6, SPINK8, SPINT1, SPINT2, SPINT3, SPOCK1, SPON1, SPON2, SPP1, SPRED2, SPRR3, SPRY2, SPTLC1, SSC4D, SSC5D, ST3GAL1, ST6GAL1, STAB2, STAT2, STC1, STC2, STK4, STX16, STX3, STX7, STX8, STXBP1, SUGP1, SULT1A1, SULT2A1, SUMF2, SUSD1, SUSD2, SUSD4, SUSD5, SV2A, SWAP70, TACC3, TACSTD2, TAFA5, TALDO1, TBC1D17, TBC1D23, TBCA, TBCC, TCL1A, TCN1, TCN2, TCTN3, TDP1, TDRKH, TEF, TEK, TEX101, TF, TFF1, TFF2, TFF3, TFPI, TFPI2, TFRC, TG, TGFA, TGFB1, TGFB2, TGFBI, TGFBR3, TGM2, TGOLN2, THBD, THBS2, THBS4, THOP1, THPO, THSD1, THTPA, THY1, TIE1, TIGAR, TIGIT, TIMD4, TIMM10, TIMP2, TIMP3, TIMP4, TINAGL1, TIPE2, TJAP1, TK1, TLR1, TLR3, TLR4, TMED8, TMEM106A, TMEM132A, TMEM25, TMPRSS11D, TMPRSS15, TMPRSS5, TMSB10, TNC, TNF, TNFAIP2, TNFAIP8, TNFRSF10A, TNFRSF10B, TNFRSF10C, TNFRSF11A, TNFRSF11B, TNFRSF12A, TNFRSF13B, TNFRSF13C, TNFRSF14, TNFRSF17, TNFRSF19, TNFRSF1A, TNFRSF1B, TNFRSF21, TNFRSF4, TNFRSF6B, TNFRSF8, TNFRSF9, TNFSF10, TNFSF11, TNFSF12, TNFSF13, TNFSF13B, TNFSF14, TNFSF8, TNN, TNR, TNXB, TOP1, TOP2B, TOR1AIP1, TP53, TP53BP1, TP53I3, TPK1, TPMT, TPP1, TPPP3, TPSAB1, TPSD1, TRAF2, TRDMT1, TREH, TREM2, TREML2, TRIAP1, TRIM25, TRIM40, TRIM5, TRIM58, TSPAN1, TSPAN8, TSPYL1, TST, TTF2, TTR, TWF2, TXN, TXNDC15, TXNDC5, TXNDC9, TXNL1, TYMP, TYRO3, TYRP1, UBAC1, UBE2B, UBE2L6, ULBP2, UMOD, UNC5D, UNC79, UROD, UROS, USP28, USP8, UXS1, VAMP5, VAMP8, VASH1, VASN, VAT1, VAV3, VCAM1, VCAN, VEGFA, VEGFB, VEGFC, VEGFD, VGF, VIT, VMO1, VNN1, VNN2, VSIG10, VSIG10L, VSIG2, VSIG4, VSIR, VSNL1, VSTM1, VSTM2L, VTCN1, VTI1A, VWA1, VWC2, VWC2L, VWF, WARS1, WASF1, WASF3, WASHC3, WASL, WFDC1, WFDC12, WFDC2, WFIKKN1, WFIKKN2, WIF1, WNT9A, WWP2, XCL1, XPNPEP2, XRCC4, YAP1, YES1, YOD1, ZBP1, ZBTB16, ZFYVE19, ZNRF4, ZP3, ZPR1

Column: 43587_2025_1018_MOESM3_ESM.xlsx-ST13-Supplementary_Table_13_Sensitivity_mendelian_randomisation_results_of_plasma_proteins_on_delirium
Genes (1721): A1BG, AAMDC, AARSD1, ABHD14B, ABO, ACAA1, ACADM, ACADSB, ACAN, ACE, ACHE, ACP1, ACP5, ACP6, ACRBP, ACTA2, ACVRL1, ACY3, ACYP1, ADA, ADA2, ADAM12, ADAM15, ADAM22, ADAM23, ADAM8, ADAM9, ADAMTS13, ADAMTS15, ADAMTS16, ADAMTS4, ADAMTS8, ADAMTSL2, ADAMTSL4, ADAMTSL5, ADD1, ADGRB3, ADGRD1, ADGRE1, ADGRE2, ADGRE5, ADGRF5, ADGRG1, ADGRV1, ADH4, ADIPOQ, ADM, AFAP1, AFM, AFP, AGER, AGR2, AGRN, AGRP, AGT, AGXT, AHCY, AHNAK, AHNAK2, AHSG, AIF1, AIF1L, AKR7L, AKT3, ALCAM, ALDH3A1, ALDH5A1, ALPI, ALPP, AMBN, AMBP, AMIGO2, AMN, AMPD3, AMY2A, AMY2B, ANG, ANGPT1, ANGPT2, ANGPTL1, ANGPTL2, ANGPTL3, ANGPTL4, ANGPTL7, ANKMY2, ANPEP, ANXA11, ANXA2, ANXA3, ANXA5, AOC1, AOC3, AP1G2, APBB1IP, APCS, APEX1, APOA4, APOBR, APOC1, APOD, APOE, APOF, APOH, APOL1, APOM, APP, APPL2, ARB2A, AREG, ARFIP1, ARG1, ARHGAP25, ARHGAP45, ARHGEF10, ARHGEF5, ARL2BP, ARSA, ARSB, ART3, ART5, ASAH1, ASAH2, ASGR2, ASPN, ASPSCR1, ASRGL1, ATP5IF1, ATP6V1G2, ATRAID, ATRN, ATXN10, ATXN3, AXL, AZU1, B2M, B3GNT7, B4GALT1, B4GAT1, BAG3, BAIAP2, BCAM, BCAN, BCAT1, BCHE, BCL2L11, BCL2L15, BDNF, BGLAP, BGN, BIN2, BLMH, BLVRB, BMP10, BMP4, BMP6, BMPER, BOC, BOLA1, BPIFA2, BPIFB1, BPIFB2, BRK1, BRSK2, BSG, BST1, BST2, BTC, BTD, BTN1A1, BTN2A1, BTN3A2, C19orf12, C1QA, C1QL2, C1QTNF1, C1QTNF5, C1QTNF9, C1R, C1RL, C1S, C1orf56, C2, C2orf69, C3, C4BPB, C5, C6orf58, C7, C8B, C9, C9orf40, CA1, CA12, CA13, CA14, CA2, CA3, CA4, CA5A, CA6, CA9, CACNB3, CACYBP, CALB1, CALCA, CALCB, CAMKK1, CANT1, CAPG, CAPS, CARHSP1, CASP1, CASP10, CASP3, CASP7, CASP8, CASP9, CAT, CBLIF, CBLN4, CBS, CC2D1A, CCDC134, CCDC50, CCDC80, CCER2, CCL11, CCL13, CCL14, CCL15, CCL16, CCL17, CCL18, CCL19, CCL2, CCL20, CCL21, CCL22, CCL23, CCL24, CCL25, CCL26, CCL27, CCL28, CCL3, CCL4, CCL5, CCL7, CCL8, CCN1, CCN2, CCN3, CCN4, CCN5, CCNE1, CCS, CD101, CD109, CD14, CD160, CD163, CD164, CD164L2, CD177, CD1C, CD200, CD200R1, CD207, CD209, CD22, CD226, CD244, CD248, CD27, CD274, CD276, CD28, CD2AP, CD300A, CD300C, CD300E, CD300LF, CD300LG, CD302, CD33, CD34, CD36, CD38, CD4, CD40, CD46, CD48, CD5, CD55, CD58, CD59, CD5L, CD6, CD7, CD70, CD72, CD74, CD79B, CD80, CD83, CD84, CD86, CD8A, CDA, CDC27, CDCP1, CDH15, CDH17, CDH2, CDH23, CDH3, CDH5, CDH6, CDHR1, CDHR2, CDHR5, CDKN1A, CDNF, CDON, CDSN, CEACAM1, CEACAM16, CEACAM19, CEACAM20, CEACAM21, CEACAM5, CEACAM6, CEACAM8, CELA2A, CELA3A, CELSR2, CEMIP2, CEP112, CEP20, CEP43, CEP85, CERT1, CES1, CES2, CES3, CETN2, CETN3, CFB, CFD, CFH, CFHR2, CFHR4, CFHR5, CFI, CFP, CGREF1, CHAC2, CHAD, CHCHD10, CHCHD6, CHGA, CHGB, CHI3L1, CHIT1, CHL1, CHLSN, CHMP1A, CHMP6, CHRDL2, CILP, CKAP4, CLC, CLEC10A, CLEC11A, CLEC12A, CLEC14A, CLEC1A, CLEC1B, CLEC3B, CLEC4A, CLEC4C, CLEC4D, CLEC4G, CLEC4M, CLEC5A, CLEC6A, CLEC7A, CLGN, CLIC5, CLIP2, CLMP, CLPS, CLSPN, CLSTN2, CLSTN3, CLU, CLUL1, CNDP1, CNPY4, CNTN1, CNTN2, CNTN3, CNTN4, CNTN5, CNTNAP2, COCH, COL15A1, COL18A1, COL1A1, COL24A1, COL28A1, COL2A1, COL4A1, COL5A1, COL6A3, COL9A1, COLEC12, COMMD1, COMP, COMT, COQ7, CPA1, CPA2, CPA4, CPB1, CPB2, CPE, CPM, CPOX, CPPED1, CPQ, CPVL, CPXM1, CPXM2, CR1, CR2, CRACR2A, CREG1, CRELD1, CRELD2, CRH, CRHBP, CRIM1, CRIP2, CRIPTO, CRISP2, CRISP3, CRLF1, CRNN, CRTAC1, CRTAM, CRYBB1, CRYBB2, CRYGD, CRYM, CRYZL1, CSF1, CSF1R, CSF2, CSF2RB, CSF3, CSF3R, CSPG4, CST1, CST3, CST5, CST6, CST7, CSTB, CTBS, CTHRC1, CTRB1, CTRC, CTRL, CTSB, CTSC, CTSD, CTSE, CTSF, CTSH, CTSL, CTSO, CTSS, CTSV, CTSZ, CX3CL1, CXCL1, CXCL10, CXCL11, CXCL12, CXCL13, CXCL16, CXCL17, CXCL5, CXCL6, CXCL8, CXCL9, CYB5R2, CYTL1, DAPK2, DBH, DBI, DBNL, DCBLD2, DCC, DCTPP1, DDAH1, DDC, DDR1, DDT, DHRS4L2, DKK1, DKK3, DKK4, DKKL1, DLK1, DLL1, DNAJA4, DNAJB6, DNAJC21, DNAJC6, DNER, DNM1, DNMBP, DNPH1, DPEP1, DPEP2, DPP10, DPP4, DPP6, DPP7, DPT, DPY30, DRAXIN, DRC8, DSC2, DSCAM, DSG2, DSG3, DSG4, DTD1, DTX3, DTYMK, DUSP29, DXO, DYNLT1, ECHDC3, ECHS1, ECI2, ECM1, EDAR, EDDM3B, EDIL3, EDN1, EFCAB14, EFEMP1, EFHD1, EFNA1, EFNA4, EGF, EGFL7, EGFLAM, EGFR, EGLN1, EHBP1, EHD3, EIF2AK2, EIF2AK3, EIF4G3, ELN, ENAH, ENDOU, ENG, ENO2, ENO3, ENPP2, ENPP5, ENPP6, ENPP7, ENTPD2, ENTPD5, ENTPD6, ENTR1, EPCAM, EPHA1, EPHA2, EPHA4, EPHB4, EPHB6, EPHX2, EPO, EPPK1, EPS8L2, ERBB2, ERBB3, ERBB4, ERMAP, ERP44, ESAM, ESM1, ESYT2, EVI5, EXTL1, EZR, F10, F11, F12, F13B, F2, F2R, F3, F7, FABP1, FABP2, FABP6, FABP9, FADD, FAM13A, FAM171B, FAM20A, FAM3B, FAM3C, FAM3D, FAP, FAS, FASLG, FBLN2, FBN2, FBP1, FCAMR, FCAR, FCER1A, FCER2, FCGR2A, FCGR2B, FCGR3B, FCN1, FCN2, FCRL1, FCRL2, FCRL3, FCRL5, FCRL6, FCRLB, FES, FETUB, FGA, FGF19, FGF2, FGF23, FGF5, FGFBP1, FGFBP2, FGFBP3, FGFR2, FGFR4, FGL1, FGR, FHIT, FIS1, FKBP1B, FKBP5, FKBPL, FLRT2, FLT1, FLT3LG, FLT4, FN1, FNDC1, FOLH1, FOLR2, FOLR3, FOXO1, FRZB, FSHB, FST, FSTL1, FSTL3, FTCD, FUCA1, FUOM, FURIN, FUT8, FXYD5, GABARAP, GADD45GIP1, GAL, GALNT10, GALNT2, GALNT3, GALNT5, GALNT7, GAS6, GASK1A, GBP1, GBP2, GBP4, GC, GCHFR, GCNT1, GDF15, GDF2, GDNF, GFAP, GFRA1, GFRA2, GFRA3, GFRAL, GGACT, GGCT, GGH, GGT1, GGT5, GHR, GHRL, GIMAP7, GIMAP8, GIPC2, GIPC3, GLB1, GLO1, GLRX, GLT8D2, GM2A, GMFG, GMPR, GMPR2, GNLY, GNPDA1, GNPDA2, GOLGA3, GOLM2, GP1BA, GP1BB, GP2, GP5, GP6, GPA33, GPC1, GPC5, GPHA2, GPIHBP1, GPNMB, GPR15LG, GPR37, GPRC5C, GRHPR, GRIK2, GRK5, GRN, GRP, GSN, GSR, GSTA1, GSTA3, GSTM4, GSTP1, GSTT2B, GUCA2A, GUSB, GYS1, GZMA, GZMB, GZMH, HAGH, HAVCR1, HAVCR2, HBEGF, HBQ1, HBZ, HCLS1, HDDC2, HDGF, HEBP1, HEG1, HEPACAM2, HEXIM1, HGF, HGFAC, HIP1R, HLA-A, HLA-DRA, HLA-E, HMBS, HMCN2, HMOX1, HMOX2, HNMT, HPCAL1, HPGDS, HPSE, HRC, HRG, HS3ST3B1, HS6ST1, HSBP1, HSD11B1, HSD17B14, HSDL2, HSPA1A, HSPA2, HSPB1, HSPG2, HYAL1, HYOU1, ICA1, ICAM1, ICAM2, ICAM3, ICAM4, ICAM5, ICOSLG, IDI2, IDO1, IDUA, IFI30, IFIT3, IFNAR1, IFNGR1, IFNGR2, IFNL1, IFNLR1, IGDCC4, IGF1R, IGF2R, IGFBP3, IGFBP7, IGFBPL1, IGHMBP2, IGSF21, IGSF3, IGSF8, IGSF9, IL10, IL10RB, IL12B, IL12RB1, IL15, IL15RA, IL16, IL17C, IL17D, IL17F, IL17RA, IL17RB, IL18, IL18R1, IL19, IL1R1, IL1R2, IL1RAP, IL1RN, IL20RB, IL22, IL22RA1, IL2RA, IL31RA, IL32, IL33R, IL34, IL36G, IL36R, IL4R, IL5RA, IL6, IL6R, IL6ST, IL7, IL7R, IMMT, IMPA1, INHBB, INHBC, INPP5D, INSL4, INSL5, IPCEF1, IQGAP2, ISLR2, ISM1, ITGA11, ITGA2, ITGA5, ITGA6, ITGAL, ITGAM, ITGAV, ITGB2, ITGB5, ITGB6, ITGB7, ITGBL1, ITIH1, ITIH3, ITIH4, ITIH5, ITM2A, ITPA, ITPR1, JAM2, JAM3, JCHAIN, KAZALD1, KDM3A, KDR, KEL, KHK, KIAA0319, KIR2DL2, KIR2DL3, KIR2DS4, KIR3DL1, KIRREL2, KIT, KITLG, KLB, KLK1, KLK10, KLK11, KLK12, KLK13, KLK14, KLK15, KLK3, KLK4, KLK6, KLK7, KLK8, KLKB1, KLRB1, KLRD1, KLRF1, KLRK1, KRT18, KRT19, KRT5, KYAT1, KYNU, LACRT, LACTB2, LAG3, LAIR1, LAIR2, LAMA4, LAMB1, LAMP3, LATS1, LAYN, LBP, LCAT, LCN15, LCN2, LCP1, LDLR, LECT2, LEFTY2, LEPR, LGALS1, LGALS3, LGALS3BP, LGALS4, LGALS8, LGALS9, LGMN, LHPP, LIFR, LILRA2, LILRA3, LILRA5, LILRA6, LILRB1, LILRB2, LILRB4, LILRB5, LIPF, LMNB1, LMOD1, LONP1, LPA, LPL, LPO, LRG1, LRIG1, LRP1, LRP11, LRPAP1, LRRC25, LRRC37A2, LRRC38, LRRFIP1, LRRN1, LRTM2, LSP1, LTA, LTA4H, LTB, LTBP2, LTBP3, LTBR, LUZP2, LXN, LY6D, LY75, LY9, LY96, LYPD3, LYPD8, LYVE1, LYZL2, LZTFL1, M6PR, MAD1L1, MAMDC2, MAMDC4, MAN1A2, MAN2B2, MANF, MANSC1, MANSC4, MAP2, MAP2K1, MAP4K5, MAPK9, MAPKAPK2, MAPRE3, MARCO, MASP1, MATN2, MATN3, MBL2, MCAM, MCEE, MCEMP1, MCFD2, MDGA1, MDH1, MDK, MECR, MEGF10, MEGF11, MEGF9, MELTF, MEP1A, MEP1B, MEPE, MERTK, MET, METAP2, MFAP4, MFAP5, MFGE8, MGMT, MIA, MICALL2, MIF, MILR1, MINDY1, MITD1, MLN, MME, MMP1, MMP10, MMP12, MMP13, MMP3, MMP7, MMP8, MMP9, MMUT, MOCS2, MOG, MPI, MPO, MRC1, MRI1, MRPL58, MSLN, MSMB, MSR1, MST1, MTHFD2, MTHFSD, MTIF3, MTUS1, MUC13, MUC16, MUC2, MXRA8, MYOC, MYOM3, MZB1, NAA80, NAAA, NADK, NAGA, NAGK, NAGPA, NAP1L4, NAPRT, NBL1, NCAM1, NCAM2, NCAN, NCR1, NCR3LG1, NCS1, NECTIN2, NECTIN4, NELL1, NELL2, NENF, NEXN, NFASC, NFATC1, NFKB1, NFKBIE, NFU1, NHERF2, NHLRC3, NID1, NID2, NINJ1, NIT1, NME3, NMI, NMNAT1, NOMO1, NOS1, NOS2, NOTCH1, NOTCH2, NOTCH3, NPC2, NPHS1, NPL, NPPB, NPTX1, NPTX2, NPTXR, NPY, NRCAM, NRP1, NRP2, NSFL1C, NT5C, NT5C1A, NT5C3A, NT5E, NTF3, NTRK2, NTRK3, NUB1, NUCB2, NUDT16, NUDT2, NUDT5, NUMB, NXPH3, OBP2B, OCLN, ODAM, OGA, OGFR, OGN, OLFM4, OLR1, OMD, OMG, OMP, OPLAH, OPTC, ORM1, OSCAR, OSMR, OSTN, OXT, PACS2, PADI2, PADI4, PAEP, PAFAH1B3, PALM, PALM2AKAP2, PAM, PAMR1, PAPPA, PARK7, PARP1, PBLD, PCBD1, PCDH1, PCDH12, PCDH17, PCDH7, PCDH9, PCDHB15, PCOLCE, PCSK7, PCSK9, PDCD1, PDCD1LG2, PDCD5, PDCD6, PDE5A, PDGFRA, PDGFRB, PDIA4, PDIA5, PDZD2, PDZK1, PEAR1, PECAM1, PECR, PENK, PEPD, PER3, PFKFB2, PGD, PGF, PGLYRP1, PGLYRP2, PGLYRP4, PHACTR2, PHYKPL, PI16, PI3, PIGR, PIK3AP1, PIK3IP1, PILRA, PILRB, PINLYP, PKD1, PKD2, PKLR, PKN3, PLA2G10, PLA2G15, PLA2G1B, PLA2G2A, PLA2G7, PLAT, PLAU, PLAUR, PLB1, PLCB2, PLG, PLTP, PLXDC1, PLXDC2, PLXNB2, PM20D1, PMM2, PNLIP, PNLIPRP1, PNLIPRP2, PNMA1, PODXL, PODXL2, POMC, PON1, PON2, PON3, POSTN, PPCDC, PPP1R14A, PRAP1, PRCP, PRDX1, PRDX2, PRDX5, PRDX6, PRELP, PRG2, PRG3, PRKAB1, PRKAR2A, PRKG1, PRND, PROC, PROCR, PROK1, PROS1, PRR4, PRRT3, PRSS2, PRSS22, PRSS27, PRSS53, PRSS8, PRTFDC1, PRTG, PRTN3, PSAP, PSAPL1, PSCA, PSG1, PSMD9, PSMG3, PSMG4, PSRC1, PSTPIP2, PTGDS, PTGR1, PTH1R, PTK7, PTN, PTP4A3, PTPRB, PTPRC, PTPRF, PTPRH, PTPRK, PTPRM, PTPRN2, PTPRS, PTPRZ1, PTS, PTX3, PVALB, PVR, PXDNL, PXN, PYDC1, PYY, PZP, QDPR, QPCT, QSOX1, RAB2B, RAB44, RAB6A, RABEPK, RABGAP1L, RARRES1, RARRES2, RASSF2, RBKS, RBP1, RBP5, RBP7, RBPMS2, RECK, REEP4, REG1A, REG1B, REG3A, REG3G, REG4, RELB, RELT, REN, RET, RETN, RGMA, RGMB, RHOC, RIDA, RIGI, RILPL2, RLN2, RNASE1, RNASE10, RNASE3, RNASE4, RNASE6, RNASEH2A, RNASET2, RNF149, RNF43, ROBO1, ROBO2, ROR1, RPA2, RRM2B, RSPO1, RSPO3, RTBDN, RTN4IP1, RTN4R, S100A11, S100A12, S100A13, S100A14, S100A3, S100A4, S100P, SAA4, SAMD9L, SAT2, SAXO6, SBSN, SCARA5, SCARB2, SCARF1, SCARF2, SCG3, SCGB1A1, SCGB3A1, SCGB3A2, SCGN, SCLY, SCN4B, SCPEP1, SCRG1, SCRN1, SDC1, SDC4, SDCCAG8, SDK2, SEC31A, SEL1L, SELE, SELENOP, SELL, SELP, SELPLG, SEMA3F, SEMA3G, SEMA4D, SEMA7A, SEPTIN8, SERPINA1, SERPINA11, SERPINA12, SERPINA3, SERPINA4, SERPINA5, SERPINA6, SERPINA9, SERPINB1, SERPINB6, SERPINB8, SERPINB9, SERPINC1, SERPIND1, SERPINE1, SERPINE2, SERPINF1, SERPINF2, SERPING1, SERPINH1, SERPINI1, SERPINI2, SESTD1, SETMAR, SEZ6, SEZ6L, SEZ6L2, SF3B4, SFRP1, SFRP4, SFTPA1, SFTPA2, SFTPD, SGSH, SH2B3, SH3BP1, SH3GLB2, SHBG, SHISA5, SHMT1, SHPK, SIAE, SIGLEC1, SIGLEC10, SIGLEC5, SIGLEC6, SIGLEC7, SIGLEC8, SIGLEC9, SIL1, SIRPA, SIRPB1, SLA2, SLAMF1, SLAMF6, SLAMF7, SLAMF8, SLC16A1, SLC39A14, SLC39A5, SLC51B, SLITRK1, SLITRK6, SLURP1, SMAD3, SMOC1, SMOC2, SMPD1, SMPD3, SMPDL3A, SNAP25, SNAP29, SNCG, SNED1, SNX15, SNX18, SNX2, SNX9, SOD2, SOD3, SORCS2, SORD, SORT1, SOST, SPAG1, SPARC, SPARCL1, SPESP1, SPINK1, SPINK2, SPINK4, SPINK5, SPINK6, SPINK8, SPINT1, SPINT2, SPINT3, SPOCK1, SPON1, SPON2, SPP1, SPRR3, SPRY2, SPTLC1, SSC4D, SSC5D, ST3GAL1, ST6GAL1, STAB2, STAT2, STC1, STC2, STK4, STX3, STX7, STX8, SUGP1, SULT1A1, SULT2A1, SUMF2, SUSD1, SUSD2, SUSD4, SUSD5, SV2A, SWAP70, TACC3, TACSTD2, TAFA5, TALDO1, TBC1D17, TBC1D23, TBCA, TBCC, TCL1A, TCN1, TCN2, TCTN3, TDP1, TDRKH, TEF, TEK, TEX101, TF, TFF1, TFF2, TFF3, TFPI, TFPI2, TFRC, TG, TGFA, TGFB1, TGFBI, TGFBR3, TGM2, TGOLN2, THBD, THBS2, THBS4, THOP1, THPO, THSD1, THTPA, THY1, TIE1, TIMD4, TIMM10, TIMP2, TIMP3, TIMP4, TINAGL1, TK1, TLR1, TLR3, TLR4, TMED8, TMEM106A, TMEM132A, TMEM25, TMPRSS11D, TMPRSS15, TMPRSS5, TNC, TNF, TNFAIP2, TNFAIP8, TNFRSF10A, TNFRSF10B, TNFRSF10C, TNFRSF11A, TNFRSF11B, TNFRSF12A, TNFRSF13B, TNFRSF13C, TNFRSF14, TNFRSF17, TNFRSF19, TNFRSF1B, TNFRSF21, TNFRSF4, TNFRSF6B, TNFRSF8, TNFRSF9, TNFSF10, TNFSF11, TNFSF12, TNFSF13, TNFSF13B, TNFSF14, TNFSF8, TNN, TNR, TNXB, TOP1, TOR1AIP1, TP53I3, TPK1, TPMT, TPP1, TPPP3, TPSAB1, TPSD1, TRAF2, TRDMT1, TREH, TREM2, TREML2, TRIM40, TRIM5, TRIM58, TSPAN8, TSPYL1, TST, TTF2, TTR, TXNDC15, TXNDC5, TXNDC9, TYMP, TYRO3, TYRP1, UBAC1, UBE2L6, ULBP2, UMOD, UNC79, UROD, UROS, USP28, USP8, VAMP8, VASH1, VASN, VAT1, VCAM1, VCAN, VEGFA, VEGFB, VGF, VIT, VMO1, VNN1, VNN2, VSIG10, VSIG10L, VSIG2, VSIR, VSNL1, VSTM1, VSTM2L, VTCN1, VWA1, VWC2, VWC2L, VWF, WARS1, WASF1, WASF3, WASHC3, WASL, WFDC1, WFDC12, WFDC2, WFIKKN1, WFIKKN2, WIF1, WNT9A, WWP2, XCL1, XPNPEP2, YAP1, YES1, YOD1, ZBP1, ZBTB16, ZFYVE19, ZNRF4, ZP3
